Paper: PMC10266224
Gene lists read by software from the paper's tables and supplementary files (Rummagene). Names were converted to human gene symbols, whatever the organism studied; row order is not kept.

Column: Table_6.xlsx-Sheet1-mRNA
Caption: Click here for additional data file
Genes (6): CAPN1, MAPK8, CTSB, PRKCD, EGFR, SNCA

Column: Table_3.xlsx-Sheet1-Name
Caption: Click here for additional data file
Genes (630): CDAN1, WDR41, DST, TIAM2, SMARCA2, WDR37, DUSP6, CNN2, ECE1, MST1, CTSL, NR1D2, ZNF114, PKD2, ATL2, VRTN, EDEM3, L3MBTL1, USP9X, BUB3, RBBP6, IPO5, NNT, SUB1, CACFD1, CDK13, USP10, DYNC1H1, P2RX7, SIK3, MKRN1, NEDD9, LAS1L, DYNLL2, DNAH11, MLH1, IGF2BP2, HEMGN, ARAP1, AKAP8, PUS7, MIA3, PRRC2C, EPB41, IQCH, TNIP1, TPM3, UQCRC2, RNF41, SKAP2, HPS4, CDC73, THOC6, B4GALT1, VPS53, DENND6A, GON4L, OR10K2, IL33R, SAG, PMAIP1, COL24A1, PER2, MX1, PRR11, PSME1, C18orf54, RRP12, HMBS, TNC, TAF4, SPRING1, PANK2, SAR1A, FLNA, PTGES3, ZNF654, LIMK1, VAV1, PDGFA, SLC43A2, EML3, TUBB4B, NPIPB5, TRPM7, NLRP2, C7, WBP2NL, ZNF587B, OR5H14, SETD2, MON1A, PRRG3, PLEKHS1, ARHGEF33, FNIP1, CARS1, TFAP2C, PDIA4, C3, CAPN10, RAD51AP1, MIDN, ZFR, PAN3, C5orf22, SMCO2, DHX15, KDM4C, VWF, EEF1D, TECPR2, ZNF419, BLM, SYAP1, GPAM, MYO10, SLC4A7, BSG, NCOA3, STT3B, LPL, EMILIN1, FAR1, CRK, CAPRIN1, ATPSCKMT, AP1G1, MT-ND4L, RPL41, TLCD2, HTATSF1, IFT52, ZNF683, PRKD3, PSIP1, FAM219B, TTBK2, ZNF740, CHEK2, SF1, ACSL3, NAAA, RIGI, DOCK4, GOSR2, TRPC1, RNASEH2B, CCR7, PIM3, AEBP2, EEF2, RPS19BP1, CRTC2, OR2B11, CCDC78, CXCR2, PRKCD, SETD5, TDP2, ANXA11, NUP210L, MLLT3, PTPRJ, AGO4, SNRNP48, CBX3, SMIM14, HCAR1, POU2F3, RHOQ, TRIM47, FRYL, CAAP1, FLT3, NDUFV1, USF2, SLC12A1, SEC14L1, GSPT1, TYRO3, PAQR5, MKI67, TXNDC17, TIPE1, SNX5, CLEC4C, NACA, INSR, CLNS1A, TTLL5, CLTA, TXLNB, DNAJC21, PRPF40A, GLMN, MTRF1, CDC42SE1, CHD9, ZNF839, TRMU, RAB44, PINK1, TRIO, WRAP73, TMED3, CLHC1, UBE4B, MAT1A, OR5AU1, PURB, ABCC1, HMGB3, NLE1, TPR, HAUS2, GGA1, PSMD11, PLIN2, FOSL2, MMP14, TARS1, PSME4, DCAF10, AMPD1, RPTN, GRB14, FLRT2, EMG1, CBFB, HUWE1, TMEM243, UBXN6, CLK1, GOLM1, TRRAP, TMPRSS3, RBPJ, CKAP5, RPS2, COL6A6, SPEF2, DCAF8, SLC25A5, TNFSF9, BET1L, OSMR, MTRFR, CCDC152, FNBP4, NFIB, ZNF621, EIF2B2, TUBB, SEL1L3, ACADSB, MT-ND6, SNX30, TEK, NUCB2, SLC12A9, ZNF615, H1-0, UTP3, DROSHA, AVIL, NDRG2, SLC33A1, JSRP1, CHP1, EIF2AK1, USP47, CLEC7A, PRMT7, TMED5, NUP98, ARPC5L, MAPK8, L2HGDH, ALS2, DDX31, AADAT, RFX3, WDR4, CIRBP, GPR83, SIRT5, ETV3, TLE3, HMGB2, CDIP1, TPST1, SNCA, UQCC1, VRK3, ZBTB8B, RAB3B, TLN1, RAB31, RPL5, ST13, RASA2, IZUMO2, SF3B4, GTSE1, NSUN2, SLC2A2, NUP160, FBXL5, AK3, PPP1R9B, CASR, ZZEF1, F13A1, PDCD6IP, SUOX, TRMT13, PPM1K, SMU1, GALNT2, C6orf62, COA4, TTC39B, COPB1, B3GNT7, RALGAPA2, FLII, PLK2, NFX1, UQCRH, AHNAK2, TLR4, NFAT5, NDFIP1, PKP2, KIF13A, CHST6, ZNF558, BOD1L1, CUL5, SMCHD1, TRAPPC4, VAPA, WDR3, ZNF891, CYP20A1, ATP2B4, PKNOX1, POLRMT, FIS1, B3GALNT2, RAB6A, GOLGA6L2, ADCY10, FHIP2A, PTMA, MRPL34, TACC1, G3BP1, LSM14B, EIF2AK2, MAPK1IP1L, VPS13D, IPO7, VCP, TXNRD1, HERC1, ZBED11, DAZAP1, IARS1, CEP192, MTHFD1, TTLL1, ANKRD12, POFUT1, CHUK, ZFAND5, RFC1, HMG20B, NGB, SRP19, XBP1, GPR157, POLR1G, SAP18, PDCD2, NAT10, RPL37, APPL1, MYH6, API5, PDCD10, KDELR2, ASPM, CXCL5, IAH1, ZBTB41, DHX33, NAA25, MPDZ, SERPINH1, CFDP1, PRMT5, RIPK1, ZNF84, CLASP2, ZNF195, GGA2, OSBPL8, TMED4, DYNC2H1, PREB, NUDCD1, LMNA, CHN1, NRP1, ABI2, ACAD8, FRMD1, RBMS2, LDB2, FGF22, USP42, OR5A1, MAP1A, TMEM259, CCDC157, RSF1, ZNF721, SHMT1, TMEM41B, NRAS, THOC1, S1PR3, SLC30A9, ETS2, COPG2, OCIAD1, DYSF, AP2A2, HSPH1, TMBIM6, N4BP2, NOP9, TRIM69, YME1L1, STAT6, SMG1, PIGT, RPL34, PLEKHH3, C2CD2L, ZNF799, PASK, ST3GAL5, MTAP, WBP2, PARP6, D2HGDH, PAQR6, MCHR1, LCORL, PTPN2, MAP4K3, RPS6, COL6A2, SWAP70, PLEKHA5, CAT, ASH1L, UBTF, MEGF6, WNT8A, NPFFR1, TIMM17A, RAB12, POP4, INO80, RECK, KDM1B, ARF4, CCDC181, UBE2K, CCT5, ENOSF1, NUP155, ARHGEF7, VPS45, LRP10, ULK2, KCNA2, ZNF384, TASOR2, ACTR3, CD70, RBBP5, TYMS, PRKAA1, SMIM13, PINLYP, GPR174, EXOC3, TXNDC11, ACO2, PHF20L1, MPP1, CNN1, SYTL2, TTC17, PIWIL2, SLTM, MYL12B, CTNNA1, RNF25, LCMT2, SNIP1, IFI16, CAPN1, HLA-DPB1, ZNF396, SPATA2, PLIN3, MT-ATP8, TMEM161A, RPS15, IMP4, GSDMB, BRIP1, TCF24, ATP8A1, TASOR, C1GALT1, TCF4, ZFTRAF1, RABL2A, SAFB2, KIF20B, TMUB1, CEP152, FNBP1L, MED24, OTUB1, ARNT, ANKH, PRPSAP1, EGFR, APOLD1, AKR1B15, SLMAP, EIF4B, KLHL5, ANAPC5, SHMT2, PDGFB, TOP2A, DAPK3, PCID2, C10orf90, AP3D1, SEMA4C, BAP1, TNRC6A, CTSB, RGS5, SERPINB6, RANBP9, CDKL1, MYO1A, ING5, CYLD, GPCPD1, PCBP2, LIFR, ADCY4, DERA, SPHK1, EDEM1, BRMS1, ELMO1, UHRF2, PARP12, CCP110, ZBTB3, EXOC2, XPO1, LPGAT1, KDM2A, PDK1, MTIF2, PHF14, RPL10A, UBC, PRTG, FARP2, ZBTB35, TLR1, MLLT1, UIMC1, RAB11FIP4, ATP13A1, C1orf56, LEMD2, CFP, MYL12A, NOM1, ADCY6, NIPSNAP1, NIPBL, KIF5A, PDS5A, HOOK3, EIF3I, OSBPL6, RPS8, SACK1F, KRT20, SF3B3, ABCB9, TULP3, CSPG4, PPP4R1, RBM6, CWC22, DAXX, SEC61A2, SSR1, MNMIP1, SH3YL1, HMOX2, S100B
